Gene lists read by software from the paper's tables and supplementary files (Rummagene). Names were converted to human gene symbols, whatever the organism studied; row order is not kept.

Genes (5): ASAH1 GC GCG TBXT TEAD1
Column: mmc1.pdf-14-C_1

Genes (6): AGA AGT CAT SERPINA1 TAT TEAD1
Column: mmc1.pdf-26-CAT

Paper: PMC10999999
